Paper: PMC11161089
Source: Rummagene, which extracts columns of genes from supplementary tables. Genes are given as human symbols even where the study used another organism, and not in the table's order.

Column: pone.0304607.s022.xlsx-Supp_table_7_up_or_down-gene_id
Genes (1284): TCN2, NPR1, CBX7, ZNRF3, SCN1B, GLTPD2, SYDE2, PROM1, VWCE, AFF2, RPH3AL, MEGF9, NPDC1, FCGRT, ALDH5A1, SLCO4A1, PARP9, NRP2, SULT2A1, EMC10, ZIK1, CIB2, ATP6V0D2, KLKB1, MBNL2, DNASE1, TOP6BL, FAM241A, VEGFA, CIDEC, ANPEP, PDGFRL, KIF12, TIMP2, PTPRU, EPHB2, DHRS2, CTSV, TRIP6, CSAG1, LOXL4, NR5A2, KDM5B, PROSER2, MMP15, LRP1B, AADAC, RHBG, TEAD2, VSIG10L, COL27A1, MAMLD1, TRIM55, NSUN6, MAML2, SPTSSB, CASZ1, TAF4B, RHOBTB1, RAB11FIP4, HAVCR1, DBNDD1, CENPV, ZNF114, JUP, FYN, PLIN2, MAGEC2, DHRS3, DNM1, SACK1H, PCSK6, SEC14L2, SLC25A20, ZSWIM4, YPEL2, DCHS1, ZNF32, ID2, GLT1D1, THOC6, ZNF577, HERC3, GJA1, ABCC2, BTG2, EBF4, NPC2, MGLL, CRYAB, PPL, SHISA4, EMP1, EFEMP1, WEE1, SEMA6B, PLEKHG4B, IFI27L2, TDRP, OXCT1, TRPA1, TCEAL9, PALMD, CDK20, LTBP4, GPT, NRBP2, MGMT, SLC29A4, CDKN1C, GGT5, KCTD15, DNAJB9, CD163L1, CTTNBP2, COL4A2, CYP2R1, ST6GALNAC5, CARD6, SELENOP, SNRNP25, SCD5, FLRT3, CTDSPL, CAVIN1, PCLO, CORO1A, SNTB1, ADM, SCAND3, KIRREL1, ELF3, LIPG, GOLGA7B, HPGD, CLU, TNFSF15, FAT4, UGT1A6, SERPINA3, ANXA3, CUBN, DPYD, SDSL, MAST4, STS, SLC4A8, TOX3, SLCO3A1, EFNA5, RHPN1, RNF144A, IGSF3, IL18, DAB2IP, HMGA2, GRIA3, MMP7, LYPD6, SGK2, INAVA, KANK4, CRYL1, DNASE1L1, FUZ, SH2D4A, HOXB9, ERBB2, THSD4, IGFBP7, SMAD9, MAPK13, ANK3, NTN4, SIAE, GCNT3, TMEM169, PRXL2A, PRSS35, SCARA3, NFIX, FRAS1, ROR1, MYC, CD59, ZNF423, KIF17, ADH4, CYFIP2, SFRP4, CRLF1, PAQR5, PPP1R9A, BTG1, MYB, MRC2, ARHGDIB, TGFB3, IFI44L, SCD, ROBO1, ARL15, CCN2, GADD45B, SAMD11, PRR16, SNX24, TUBB2B, NR4A1, PDGFB, TCF7, ATOH8, CYP2S1, RNF157, ZPLD1, CHRNA5, E2F7, TMEM255A, CDH1, PCDH9, MAMDC2, PBLD, JAM3, DNAJC6, ATP8B2, AKAP6, SOX6, PRKAR1B, ZNF649, CXXC5, CIBAR1, P2RY2, DOK4, IQCJ-SCHIP1, ARMCX3, FRMD3, TSC22D1, EMP2, YPEL5, ITGBL1, SIL1, SIM2, ITGA2, P2RY6, RUNX2, CGN, FCHO1, GPNMB, ABCC3, ZSCAN30, SCARF2, TM4SF1, HMGA1, DYSF, MMP16, TCF7L1, CLDN11, IGF2, PPFIBP2, AHNAK, PLCXD1, UPK1B, HCAR1, SLC50A1, C9orf40, GPR161, HIF1A, NEDD4, TES, SGMS2, SEZ6L2, RUSC2, HLF, TNS1, ZMYND15, AAMDC, PDLIM3, AMIGO1, IGDCC3, NES, TNNT1, PKP3, IGIP, UGT2A3, DDX60L, CRIM1, CD99, PRTG, MAPK12, RSPH3, FRMD4A, OSBPL10, SLC27A2, FAM13A, IFT80, GNAZ, FOXF2, BAZ2B, POU2F2, PLEKHO1, CCDC68, GPC6, HOXA3, PARP14, AMOTL2, NLRP1, EDNRB, MYRF, SETMAR, PSIP1, STARD13, DDT, GRK4, APH1B, NR0B2, CROT, ZNF22, GSTM4, COL5A2, ACCS, OSGIN2, TMEM141, FHIP1A, GDF7, CAMK1D, KIF15, CCR1, ATF5, ACSS2, ANP32B, CNN2, ABTB1, E2F8, SLC2A2, ZNF595, PKIB, ZEB2, ZBTB12, RNFT1, LRP4, TSPAN13, RRM1, COPG1, STAT1, NMNAT3, TRIM6, MYL6, TFAP4, ZNF85, DIP2C, CD96, LAMA2, MPV17L, LGALS3, GALNT16, H2AX, UST, PCSK9, SLC35C1, TUSC3, HAMP, GDNF, CYGB, F2R, FBXL2, SHROOM3, CCDC198, PLPP2, WNT2B, AMOT, SPTLC3, DIRAS1, ZNF492, HMGCS2, CCDC88C, CACHD1, CEBPA, IL1RAP, GLYATL1, TLE4, SPTBN2, BMP1, NPAS1, PELI2, MITF, ALDH3B1, BMP2, TCIRG1, EFCAB11, ZC3H6, DHRS12, HOXC9, SPRY1, RNF144B, SOWAHA, TGM2, DHRS1, C8orf58, TMEM25, HOMER1, C19orf33, MEIS3, CSGALNACT1, NRIP1, KYAT1, ODF2L, PPP2R2C, CREBRF, ARHGEF5, IRF5, RGS5, XDH, JAG1, HOXA11, CADM4, THRB, DSP, ALDH1L1, SLC38A4, S100A4, MPP1, NT5E, KIAA1217, TMEM54, NLRC5, STK10, FAXDC2, ACSS3, SPOCK2, ZNF215, PLXNB1, HSPA12A, CCNG2, SQSTM1, FYB1, FERMT3, ADORA2A, DSC2, FAM167A, COL4A1, ZNF90, OVGP1, GIPR, MBOAT2, DDTL, ASB9, S100A11, GAS2, CACNA2D3, VSIG1, LIPH, SQOR, SSBP2, GLRB, GABRE, PTGER2, KIF5B, VSIR, ZNF513, TSPO, CYP3A5, PON1, DTX3, IL20RA, ARRB1, LRRC17, ADD3, EFHC1, ITPRIP, DAPK2, PCSK1N, RBMS2, MEF2C, SHANK2, SH3BP5, CAV1, SULF2, INHBB, MSI1, NUP210, SEL1L3, KIAA1671, QSOX1, NALF2, EVPL, POLR3K, DGKH, STMN3, DOCK6, KRT8, APBA2, RADX, ST3GAL5, ANXA9, KAZN, ANXA10, TSHZ1, GLIPR1, DPYSL3, INPP4B, UGCG, LGALS8, AGA, IFIT2, SLC7A11, ARHGAP18, SP140, POLD4, ABCA6, SAMD4A, PRKD1, TGFB2, RBMS3, SLC2A11, GXYLT2, ZNF618, ZNF69, C5orf63, TM7SF2, CTSF, SHH, ENPP2, LYPD6B, IL1R1, TNK1, SMO, SAMD9, FAAH, EPCAM, MEST, RAB3IL1, MFSD6, MAN2B2, EEIG2, ADAM15, APBB2, FHL2, PLXNB3, PPP1R26, RASSF2, TXNIP, KIF5C, CD82, GRAMD1B, SLC3A1, F2RL1, GPX2, NABP1, TNIK, UCHL1, HRH1, BAAT, PTGIS, APOBEC3B, ZNF285, GNG7, LGR5, B4GALT6, GLP2R, ANKRD13B, BMP8B, AUTS2, VAMP5, MAGEA12, PTGR1, STAT4, KIF3A, EDEM1, IL13RA2, MYO10, SREBF1, TEX9, PLAG1, ADH6, GLIS3, TUBB4A, BDNF, CX3CL1, IRF8, FRMD4B, SRA1, ZNF257, MR1, NRK, APOL2, ZBTB46, COL18A1, SIX1, MSI2, COL6A1, PROS1, HOXC8, FLRT2, CARD16, DTNA, ARHGEF18, SH2D5, CHMP4C, BCAS1, FSTL1, CPNE7, FLNB, ASS1, RIMKLB, CCN1, MX1, LPCAT1, PIK3C2G, KCNK1, CDCP1, FZD4, CLTB, UPP1, BAIAP2L2, SEMA3G, TUBB6, SERPINE2, MICAL1, EPN2, MGAM, SLC23A2, RGL1, LACTB2, HMGB2, H2AC6, ATP13A2, GGT7, TMEM134, TSPAN17, FGFR4, FGA, CDKN1A, ZNF671, RAB9B, ZDHHC23, NCALD, AXL, HBP1, PRAME, SLC1A1, FCHSD1, EHF, CASP1, DYNC2H1, SRC, TCEA3, RASSF9, SHROOM2, SPECC1, C6orf132, CHST9, TLL1, CA11, CALCOCO1, DMBT1, ZBTB16, DAPK3, HNF1B, BATF3, LUM, CACFD1, MAP3K20, ENPP3, SEMA3D, RIMS3, CDC42BPG, GOLM1, UBA7, GRB7, IRF6, TM4SF4, LDHB, AKAP12, ECM2, HDAC9, LTBP1, CAMK2N1, GSN, MTTP, TSC22D3, NAP1L3, PRLR, PLCE1, CYSTM1, CLIC5, ICAM2, KLHL24, CLGN, DCBLD1, BCORL1, HEBP1, S100A10, KITLG, DUSP13B, HID1, NHERF2, GPRC5B, MAP7D2, APOL1, CEMIP, ITGA1, MYOF, KCNK6, PHLDA2, LURAP1L, ITM2A, CDIP1, PCBD1, EML1, SLC4A11, PAK1, DNAH5, LEPR, CLDN3, CD14, HS1BP3, FOXQ1, LRPPRC, LDLRAD3, TARBP1, CEP250, TUB, MDGA1, TMEM200B, ICAM1, HNF4G, FGB, KSR1, CTSO, CD9, COL9A2, SPIRE1, JCAD, KREMEN1, THSD7A, TCAF1, ADAMTSL5, ARMC9, MTFP1, NANOS1, ASMTL, RARB, MT2A, ANXA1, IGFBP2, SLC16A10, AIG1, PPP1R1C, SLC67A1, CTSZ, ARHGEF9, SELENOM, CPQ, PRSS3, CHRD, HOXC13, PBXIP1, LAYN, PDZK1, PSMB9, NCF2, MAL2, NDRG1, ACTR1B, MAOB, INPP1, HSD11B1L, ASPHD1, GRB10, SYBU, ISL1, FGFR3, DOCK4, PLCXD3, ZNF239, MRPL39, BIRC3, TMEM175, ZNF506, LPXN, SHC1, SLC6A14, DPYSL4, TMEM144, FGD4, STOM, ALPK1, SRPX, SMPDL3B, KLHL4, DGKA, IL32, RASSF5, ZC3H12C, FHIP2A, OASL, CEBPB, ADGRD1, BTN3A3, ANKRD1, H2BC4, LZTS1, IFIT1, ZNF185, CACNG4, DCDC2, FAM89A, DPYSL5, ARHGEF10L, MCC, PIGZ, FSTL3, AREG, SYT1, VWA1, CXCL16, PPP2R5B, B3GALT1, UGT2B15, MAGEC1, CYB5R1, C1orf21, THNSL2, FOLR1, FBLIM1, NKD1, MVB12B, LGALS3BP, MISP, PDLIM2, TMSB4X, ARL4C, ARHGAP44, AXIN2, TPM1, IDS, ZNF703, MERTK, PYCARD, F2RL2, CES1, THEM6, VAV2, CLTRN, PTX3, PJA2, LRRC3, DEPP1, TMEM98, BAHCC1, AKR1C1, SMIM10, SAPCD2, SLC1A3, DAB2, KIF7, BCL10, TERT, DZIP1, MGST3, PDE3A, TOM1L2, NEB, SLC25A18, SLC5A9, ARSB, PARP10, ADAMTS6, CRAT, DZANK1, LRP10, ABLIM3, CDC42EP3, HMGN5, SLC13A5, DBNDD2, CTSS, FAS, MAPRE3, SLC30A3, TENM3, NRG2, GPAM, TMEM158, ISG15, TCN1, RYR2, GALC, KRT15, JAG2, HYAL1, RIN2, HADH, OTUB2, PAPLN, FXN, ADAMTS12, MXD1, KPNA7, CPEB4, SP5, HLA-C, S100A6, GABRA3, RESF1, PLXDC2, FAM174A, FES, PELI1, CARMIL1, SLC35G1, SOX13, NAB2, HEG1, SKAP2, CDK17, PPFIA3, EIF1AY, TAGLN, GPR158, LAD1, LOXL3, CACNA1D, SLC29A2, HMOX1, SEPTIN8, CEP112, CAV2, HBEGF, KIFC1, NID1, PC, SPSB1, CDS1, B4GALNT4, TMEM156, NEK10, PDP1, PTPN3, SNCA, SLC16A7, SPHK1, SAMD10, TMEM138, TACC1, OSMR, TCEAL3, HOXC10, AFF4, CXCL5, SRPX2, MTUS1, EVI5L, DUSP8, SHC2, PWWP2B, GATA3, SOX2, SEC16B, ACSL5, CAPN2, IFIT3, SMARCD3, CD24, MOGAT3, DHX32, SPARC, FBXL17, SULT1A2, ARRDC4, DNASE2, OBSCN, MAOA, SFI1, ID1, ITGA7, TINAGL1, COL4A6, MDFIC, UGT1A1, TRPM4, MEGF6, OTX1, VNN2, SERPINA1, RGS19, GGACT, ID3, PHYHIPL, CDO1, AJUBA, MXD4, CORO2A, LDHD, TRAM2, LRG1, AGT, CDCA4, RAC3, DHCR24, MSMO1, DUSP2, TNFRSF21, MTSS1, TSPAN18, FGD1, DISP2, LAMB3, GDA, RAVER2, ELAPOR1, ETFB, SLC35F2, TIPARP, FAM114A1, SLC37A2, TMEM37, NOXA1, SUSD5, IFNAR2, THBS3, FZD8, SLC48A1, SLC7A2, TP53INP1, SLC2A3, FANCA, THAP3, APBB1IP, KDM4B, CDH6, PCDH1, CFI, MELTF, HAO1, LRP3, EPDR1, LRP1, GPR39, IQGAP2, IGFBP4, ZNF600, AKR1B1, TRANK1, SLC1A7, MARCHF8, CPNE2, CPT1A, PNMA8A, PKDCC, RTL5, CITED2, BMP6, PHF19, DENND2A, MMP24, CASS4, HLA-B, DUSP1, ZNF385A, LAMA5, CERCAM, FBXO41, ANGPTL3, ATP8B1, MXRA7, FARP1, ARHGAP31, ADAMTS10, TYMP, PEAR1, IL1RAPL1, SATB1, CLIP4, P2RX6, SEMA5A, HMGCS1, SLC26A11, SLC7A7, FUBP1, APC, BEND7, CTAG2, SLC6A16, C1orf116, RAB17, RPL39L, GBP2, KLHL30, TMEM171, GALNT5, ERLN, SLC26A2, CCR3, ARHGEF25, CAMSAP3, SYNC, C3, SLC25A12, DKK1, PCYOX1L, FADS2, ZFPM1, MVP, COL6A2, CTBP2, SVIP, CRELD1, KCNMB3, HOXB7, GLUL, ANGPTL8, KLB, CLDN2, RUNX3, TBC1D8, PDIA5, SGSH, GPRC5C, EPS8L1, OPTN, LRRC8B, DNMT3B, LIPC, IRAG2, MPZL3, SLC39A13, SLC2A13, ARHGAP23, MDK, TLCD2, CFH, NPHP1, TSPAN9, TRIB3, RASAL1, PALM, MAGEA3, ERN1, GREB1, COBL, NCS1, GLDC, NEURL1B, CDH23, SULT1A1, PTPRH, CDK19, C1S, FAM107B, ARHGEF28, SLX4IP, TMEM140, CDHR2, PAM, CYP1A1, TSPAN12, CTNNAL1, HSD17B2, PAIP2B, PLAU, TSPAN5, CBR1, ANXA8L1, TMEM40, CGREF1, EDN1, FBLN5, PPARGC1B, SCAMP5, ESYT3, PTHLH, NR6A1, IL7, CYP2U1, RBPMS, SH3BGRL2, HFE, SLC2A6, GCAT, PTGFRN, CERS4, ZBTB18, ENPP1, BAMBI, PINK1, SYNPO, LIF, ATP9B, SUSD2, HACD1, PKN3, FIG4, FLVCR2, CHPF2, PIM1, ZNF462, PRNP, ALDH1A1, MATN2, IFTAP, LPP, C4BPA, CDKN2B, DST, DPP7, PGGHG, ANXA8, NPPB, MTMR10, LPCAT2, DELE1, IDI1, SYT12, PIK3IP1, SLC22A23, CLSTN2, NRSN2, TIAM2, CDH12, WASF3, PRDM11, ACSS1, TIMP3, TNFRSF11B, SLC12A7, SMOC1, KIF6, SOX9, GPRC5A, CCDC24, ADCY3, CNN1, APOL6, ABCA7, ARMCX1, RNF43, ADGRG6, MACROD2, ARSI, IL2RG, GC, ARRDC3, ALDOC, TICAM2, DSE, NMB, TBC1D19, AKAP5, RASSF6, BOK, PLAAT4, LPIN3, PANX2, DENND6B, GAA, ARHGEF6, FAM221A, ERICH5, GATA6, TTYH2, AMBP, FBLN1, COL12A1, KYNU, LRRC7, LEF1, GAB2, EDA, HRAS, MARCHF2, HMGB3, SLC29A3, SDC2, TMOD2, TSPAN4, SDC3, UTP20, SPEF2, F3, ZNF551, RCAN1, DERA, MGAT5

Column: pone.0304607.s022.xlsx-Supp_table_7_up_or_down-GeneName
Genes (1283): FOLR1, RIMKLB, CTSO, MAMDC2, RIMS3, HMGN5, ESYT3, PRKD1, CCR3, CALCOCO1, TSPAN9, NANOS1, GALC, ADAMTS10, CGREF1, NAB2, CERCAM, HOXA3, LYPD6, MARCHF2, STARD13, TRPM4, GRB7, BCORL1, CFH, ZC3H6, DPYSL5, CEBPB, FGFR3, PKIB, TERT, BATF3, CORO1A, CPT1A, SLC29A4, TSPAN4, CACNA1D, CTSZ, DPP7, NALF2, DCBLD1, ITGA2, CARD6, AMOTL2, PRLR, CDC42BPG, NRP2, ST6GALNAC5, DUSP1, C6orf132, XDH, VSIG10L, GXYLT2, WNT2B, LRPPRC, EPDR1, TNFSF15, YPEL5, TMEM171, DCHS1, ASMTL, C1orf21, ZNF513, LRP1B, SLC29A2, GAA, SOX13, SEMA6B, APOL1, CDCA4, ARHGAP23, ADAMTS12, BAAT, DNMT3B, MAPK13, LRP1, BOK, ANXA10, RUSC2, PKN3, BTN3A3, MSMO1, AFF2, PTGER2, ARSI, FZD8, APH1B, EEIG2, SKAP2, GNG7, MAST4, MTSS1, SLC7A2, SUSD2, RYR2, KIF17, PPP2R5B, CDKN1A, SAPCD2, OBSCN, CTBP2, BMP2, FAM107B, CDO1, KDM5B, ALDOC, APOL6, IL2RG, SNRNP25, PELI1, DNASE2, AKR1B1, IQCJ-SCHIP1, TSPO, LAMA2, CD163L1, NUP210, GPRC5B, GPAM, CREBRF, ELF3, FIG4, TMEM144, CX3CL1, STMN3, RAVER2, ARL4C, CCR1, HSD17B2, KLKB1, TINAGL1, CXXC5, PDGFB, LDHB, MMP16, INPP4B, ZNF618, PRSS35, PRDM11, ATP9B, SPECC1, IL1R1, PHYHIPL, ACSL5, DDT, TDRP, HIF1A, TMEM140, ENPP1, OVGP1, ZBTB46, SLC48A1, PAPLN, GAS2, AKR1C1, TCEAL9, MYC, ZNF285, ZNF69, KLHL4, SOX9, CLTRN, AADAC, CASZ1, GJA1, ENPP3, TM4SF1, P2RX6, ZNF215, MMP24, NMNAT3, ZNF506, FRMD4B, DUSP8, TUBB2B, CHST9, RADX, LIF, MAN2B2, ARRDC4, LAD1, CUBN, SLC7A11, HBEGF, TSPAN17, LPIN3, ZNF595, ZNF492, CBX7, CD82, KLHL30, HAO1, SLC2A2, DCDC2, KANK4, ID3, E2F8, LRRC3, NEURL1B, IQGAP2, GPT, SEMA3D, CLU, JCAD, PTPRU, DAPK2, CITED2, PNMA8A, ROBO1, PCDH9, RBMS3, MPV17L, SHISA4, CRAT, RIN2, HID1, MICAL1, GALNT16, ST3GAL5, SLC4A11, F3, DMBT1, HOXB9, RBMS2, DBNDD1, DZIP1, MR1, CDIP1, ADCY3, ZFPM1, H2AX, TMEM255A, COL4A6, ANGPTL3, DOCK4, SRC, SLC2A3, PLXDC2, SLC1A7, PGGHG, LPCAT2, ERLN, NSUN6, F2RL2, HMOX1, PIM1, SLC7A7, HADH, NLRC5, RASAL1, ARHGEF18, HOXC10, AAMDC, CENPV, RAB17, GLIS3, CTSS, EFCAB11, CRIM1, GATA3, KIF5C, CYP2S1, KIF6, GNAZ, NPAS1, S100A11, HLA-C, MATN2, SP140, GRB10, VNN2, SAMD4A, SLC25A20, FBLIM1, SPOCK2, C19orf33, ADM, PTGR1, ZNF577, DNAJB9, FXN, TMEM169, VWCE, IFTAP, SLC26A2, KAZN, PCSK9, SLC2A6, EPHB2, ABLIM3, ZNF114, TBC1D8, HMGCS1, DNASE1, PPARGC1B, ZNF32, TMEM138, ZNF600, SLC12A7, TACC1, SLC50A1, PELI2, JAG1, TMEM98, PRKAR1B, SFI1, PRTG, NPDC1, PSMB9, ABCA6, DDTL, LGALS8, DHRS12, TYMP, CNN1, ZNF90, DENND2A, MEIS3, MAOB, NTN4, SHANK2, SGSH, SGMS2, ARRDC3, RGS19, THSD7A, SCAMP5, NRIP1, EDEM1, PDIA5, IGFBP7, MAGEC1, ODF2L, UPP1, HAMP, IL1RAPL1, CLIC5, CLIP4, ARMC9, SQOR, PAK1, GPRC5A, MOGAT3, FYB1, TMSB4X, NR5A2, GOLM1, CACFD1, SEZ6L2, ARHGAP31, TUBB6, EFHC1, CIB2, EDA, CDK20, NEB, HBP1, DEPP1, CEBPA, SHROOM2, ARHGAP44, LAMA5, CPNE7, PAM, MBNL2, IGFBP2, IFIT3, PLXNB3, CSAG1, CERS4, TCIRG1, ARRB1, TENM3, ITGBL1, PBXIP1, RRM1, PDLIM2, AMIGO1, RASSF6, CXCL16, SPHK1, COL18A1, RSPH3, CYP1A1, SDC3, MVB12B, HEG1, SYT1, SCARA3, SNX24, FCHO1, CACNA2D3, BEND7, SLC26A11, SLC4A8, ANXA8L1, ALDH5A1, ANXA1, LAMB3, APOBEC3B, SEMA5A, SLC1A3, SEMA3G, CRELD1, PKDCC, GSTM4, CDH23, AKAP6, AMOT, SLC2A13, MGAT5, HMGCS2, EPS8L1, THEM6, DSP, DHRS2, ARL15, TBC1D19, CASP1, EPN2, CD99, FCGRT, WEE1, DBNDD2, FAM167A, RNF43, BCL10, TNIK, SHROOM3, GLDC, TMEM134, SPEF2, TP53INP1, RHBG, CAMK1D, IFIT1, GCAT, STS, ANK3, CORO2A, FAS, TLE4, SEPTIN8, VSIR, CPEB4, CTAG2, F2R, MXD4, CPQ, NLRP1, CYGB, HPGD, NID1, FAM89A, PAIP2B, PKP3, VEGFA, HMGB3, NDRG1, CAVIN1, BTG2, IFI27L2, CAMK2N1, MYOF, PROSER2, MRC2, RNF157, HMGA2, C1orf116, GABRA3, IRF6, SAMD10, PLEKHG4B, ISG15, SLC30A3, AHNAK, ZBTB12, IL13RA2, AXL, ALPK1, KIF12, HOXB7, PPP2R2C, CLGN, SULT1A1, TLL1, UST, ITGA1, RHOBTB1, PTHLH, AKAP5, ARMCX3, B3GALT1, OTUB2, TMEM141, SYNC, PCLO, SULT2A1, DUSP2, BAMBI, VSIG1, FAAH, FERMT3, RHPN1, DAB2IP, KREMEN1, ZNF185, ACSS2, MYO10, ROR1, P2RY2, ATP6V0D2, TSPAN5, TCN1, FAT4, MRPL39, PRXL2A, SOWAHA, PRNP, CADM4, COL9A2, DHRS1, PHLDA2, MXD1, LRG1, GLUL, MAMLD1, EPCAM, DHRS3, CDHR2, RNF144A, QSOX1, ARHGEF6, TIAM2, TPM1, ZNF671, ARMCX1, SLC29A3, UGT1A6, TGFB2, SYNPO, NES, DHX32, TLCD2, FRMD4A, KIFC1, SOX2, HEBP1, SELENOP, CEP250, PDLIM3, PCYOX1L, COPG1, NRBP2, AGT, CDCP1, IGF2, MYL6, KIF7, CDK19, STK10, GBP2, SYBU, DST, STAT1, SOX6, LDLRAD3, CDH12, LRRC7, OSMR, PSIP1, HLF, SLC39A13, EDN1, KPNA7, C9orf40, PLCXD1, DGKA, PDP1, RUNX3, ZNF385A, FRMD3, CDKN1C, MFSD6, POLD4, UGT2A3, PTGIS, GLYATL1, SLC16A10, MAGEA3, RESF1, NPPB, DPYD, GOLGA7B, SPRY1, PPP1R1C, IGIP, SAMD9, FSTL1, FYN, IL7, CAPN2, FLVCR2, NPHP1, APOL2, SLC2A11, VAMP5, PPP1R9A, SH2D4A, ARHGDIB, SCD, CCDC88C, TOX3, SH3BGRL2, ARHGEF9, LPCAT1, THOC6, NR0B2, ABCA7, KIF3A, FGA, CRLF1, LTBP4, MTTP, NKD1, IL18, HRH1, CTSF, MAGEC2, ZIK1, AUTS2, ANKRD13B, RAC3, SELENOM, HYAL1, KYAT1, HOMER1, SNCA, SCD5, ZNF423, HCAR1, FUZ, THSD4, GPNMB, INAVA, PPP1R26, TXNIP, MYB, CDK17, RASSF5, ADH6, MSI2, PLCXD3, ABTB1, FGFR4, ASB9, NEDD4, CYFIP2, PDE3A, MCC, RPH3AL, RTL5, CXCL5, RASSF2, COL4A2, ZNF85, ZNF257, FANCA, COL12A1, MAGEA12, RGS5, RNFT1, APC, TSC22D3, TMEM158, NR4A1, LPXN, HMGB2, B4GALT6, LACTB2, TRIP6, TEAD2, TCF7, GGT7, FAM13A, CYB5R1, MDGA1, CIDEC, FBLN1, SERPINA3, PALMD, CDS1, GRAMD1B, EIF1AY, MXRA7, PANX2, SRPX2, ZC3H12C, LOXL4, ICAM1, EBF4, ACSS1, MGMT, HMGA1, SFRP4, FES, SERPINE2, UCHL1, RASSF9, ADH4, SLCO4A1, GRK4, IRAG2, PLAU, SLC35F2, ATF5, OASL, FADS2, MEGF9, C8orf58, TMEM40, CA11, IFI44L, OPTN, KLB, PON1, NRG2, IL1RAP, GLIPR1, CASS4, TGFB3, SLC25A12, MDK, DYNC2H1, HFE, AKAP12, TNNT1, SLC38A4, HSD11B1L, GCNT3, GABRE, MMP7, SLC35C1, NEK10, KCNMB3, SLC6A14, DAPK3, GPRC5C, MERTK, CACHD1, SEC16B, TMEM175, COL6A2, TMOD2, NABP1, ANPEP, PWWP2B, KIAA1671, CLTB, HOXC8, MVP, NR6A1, DERA, POU2F2, PC, DOCK6, RCAN1, UGT2B15, JAG2, CEMIP, ASS1, ZMYND15, ABCC2, PPFIA3, ADORA2A, LGALS3, TSPAN12, MTFP1, DIRAS1, RBPMS, GLTPD2, SLC67A1, ASPHD1, ANGPTL8, GALNT5, CHRD, TRIM6, SMOC1, PLIN2, FAM114A1, S100A4, DAB2, KYNU, GPR158, PRSS3, UGT1A1, EFEMP1, KSR1, SCN1B, TAF4B, C5orf63, RNF144B, PINK1, CROT, DNM1, MAPRE3, DDX60L, FLRT2, NCF2, ADGRG6, ANXA3, NPR1, CYP2R1, JAM3, MEGF6, VWA1, DKK1, SDSL, MGST3, SETMAR, COL4A1, AJUBA, TNFRSF21, CDKN2B, MT2A, RGL1, SVIP, SLC37A2, LZTS1, ECM2, THNSL2, SHH, TAGLN, KRT15, DGKH, SRA1, THBS3, SPTSSB, ACCS, LDHD, PDGFRL, BCAS1, FLNB, FGD4, DHCR24, MDFIC, P2RY6, ALDH3B1, ZNRF3, TCAF1, ATP8B2, STOM, CAMSAP3, RAB9B, MAP3K20, TICAM2, ARHGEF5, ADAMTSL5, ARSB, SIM2, DPYSL4, B4GALNT4, SYDE2, ZDHHC23, PARP9, HNF4G, CCDC198, LIPG, SLC35G1, H2AC6, TFAP4, SLC5A9, NMB, MITF, SMAD9, ANKRD1, LRP3, FBXO41, CRYL1, PCSK1N, OSBPL10, CAV1, IDI1, IRF8, CTTNBP2, CPNE2, CCNG2, TRPA1, NCS1, CDC42EP3, PIK3C2G, THRB, PLPP2, ZNF462, LEF1, PPL, GLT1D1, GPR161, DISP2, PCDH1, SLC3A1, DNAJC6, FUBP1, BAHCC1, GPX2, ATOH8, LGALS3BP, LURAP1L, PJA2, S100A10, SLC6A16, TUB, ZNF239, HLA-B, NPC2, LTBP1, LUM, TCN2, PIGZ, IRF5, ARHGEF28, ANP32B, EDNRB, CD9, PLCE1, SPTBN2, OSGIN2, GATA6, LRP4, HOXA11, DNAH5, SACK1H, MEST, ELAPOR1, PARP14, PARP10, LYPD6B, RUNX2, CD24, MARCHF8, ICAM2, LRRC8B, SATB1, OTX1, MMP15, FAM174A, PIK3IP1, RAB3IL1, DSE, ZNF703, CARMIL1, GDF7, TMEM200B, HAVCR1, C1S, ADD3, SCARF2, FOXQ1, FAM221A, NRK, MAML2, PLAG1, SLC25A18, CLSTN2, SLC13A5, MACROD2, FGB, APBA2, DOK4, ANXA8, SH2D5, SLC22A23, SLC27A2, CYSTM1, TCEA3, WASF3, SLX4IP, MELTF, HERC3, HS1BP3, TMEM54, DIP2C, NAP1L3, IFNAR2, TOM1L2, KIRREL1, FARP1, DPYSL3, TCF7L1, SPIRE1, UBA7, COL5A2, FZD4, GDA, SEL1L3, MYRF, COL6A1, KIF5B, SMIM10, IGFBP4, CHMP4C, MAP7D2, STAT4, MAOA, ITPRIP, TUBB4A, PAQR5, SULT1A2, C4BPA, CD14, TSC22D1, LIPC, PROS1, SLC16A7, EVPL, RARB, ENPP2, TRAM2, MEF2C, TIMP2, TES, OXCT1, PHF19, CEP112, NCALD, PPFIBP2, SIL1, INPP1, PBLD, RAB11FIP4, TRANK1, RPL39L, MGAM, KIF15, GIPR, ADAM15, ACTR1B, AMBP, COBL, GADD45B, LPP, FRAS1, ATP13A2, TSPAN13, KCNK1, CHPF2, SUSD5, SMARCD3, SREBF1, LGR5, ZNF551, TM4SF4, CACNG4, TM7SF2, KCNK6, TOP6BL, THAP3, ID1, DSC2, SLC1A1, CDH6, ZSCAN30, TNS1, TIMP3, TGM2, ERBB2, UGCG, HSPA12A, NOXA1, SIX1, DTNA, MAL2, DENND6B, ID2, AIG1, DTX3, ZSWIM4, ZBTB18, CSGALNACT1, BAZ2B, MSI1, SMPDL3B, MTUS1, H2BC4, SLC23A2, CTSV, DYSF, NT5E, S100A6, ALDH1L1, PLAAT4, PTX3, MISP, DELE1, HOXC9, CHRNA5, FAM241A, CBR1, MPZL3, ADAMTS6, IGSF3, SERPINA1, FLRT3, KDM4B, LAYN, CARD16, FCHSD1, FHL2, CLDN2, TIPARP, E2F7, CCN1, SEC14L2, SGK2, POLR3K, CNN2, SULF2, HOXC13, F2RL1, TUSC3, FBXL2, SMO, LIPH, SCAND3, CDH1, ALDH1A1, SPTLC3, ADGRD1, PTPRH, IFIT2, FGD1, ZPLD1, CCDC68, CLDN11, MPP1, HNF1B, TNK1, ARHGAP18, KCTD15, ATP8B1, ERN1, PDZK1, KRT8, UTP20, FBXL17, ARHGEF25, CD96, TNFRSF11B, TARBP1, EFNA5, CYP2U1, INHBB, APBB1IP, IL20RA, KITLG, BMP8B, AGA, COL27A1, ACSS3, CGN, PCSK6, FAXDC2, ERICH5, KIAA1217, GPC6, GPR39, KLHL24, AFF4, C3, MAPK12, PEAR1, PLEKHO1, IDS, TEX9, CTDSPL, NFIX, DNASE1L1, CLDN3, GLRB, PYCARD, GAB2, SSBP2, SNTB1, GC, TCEAL3, GRIA3, EML1, BTG1, HACD1, TRIB3, HDAC9, ANXA9, ITGA7, BAIAP2L2, GREB1, ZNF22, VAV2, MX1, NRSN2, TRIM55, CES1, BDNF, IL32, GGACT, SHC2, FHIP2A, PCBD1, TSPAN18, CIBAR1, SPSB1, SP5, PRAME, ZEB2, ZBTB16, FBLN5, PLXNB1, HRAS, IFT80, EMC10, SQSTM1, BIRC3, MBOAT2, TMEM156, FOXF2, LRRC17, TSHZ1, MTMR10, EMP1, ARHGEF10L, CCN2, PROM1, CTNNAL1, ETFB, TTYH2, IGDCC3, GGT5, LEPR, SAMD11, PTPN3, AXIN2, CCDC24, AREG, SRPX, MGLL, APBB2, BMP1, SIAE, ISL1, TMEM25, PRR16, EHF, PTGFRN, ABCC3, EVI5L, SLCO3A1, GLP2R, SDC2, CD59, FHIP1A, LRP10, SPARC, UPK1B, SH3BP5, ITM2A, CFI, LOXL3, CYP3A5, ZNF649, NHERF2, PALM, YPEL2, BMP6, SHC1, EMP2, JUP, GSN, CAV2, TMEM37, DZANK1, CRYAB, SYT12, GDNF, FSTL3
